Paper: PMC7375560
Source: Rummagene, which extracts columns of genes from supplementary tables. Genes are given as human symbols even where the study used another organism, and not in the table's order.

Column: main.nxml--Gene
Caption: was CDH1 (38.2%), followed by PIK3CA (29.4%) and TP53 (20.6%) (Fig. 2 (Panel A), **Table 3**  Prevalence of somatic mutations and copy number variations analysis of the 26 genes in the 34 invasive lobular carcinoma patients according to prognostic groupsAKT1ARID1AATMBRCA1BRCA2CCND1CDH1LossCDK4CDKN2AERBB2GainESR1FGFR1FOXA1GATA3MAP3K1MTORMYCPALB2PDGFRAPDL1PGRPIK3CAPTENRB1TBX3TP53
Genes (26): AKT1, ARID1A, ATM, BRCA1, BRCA2, CCND1, CD274, CDH1, CDK4, CDKN2A, ERBB2, ESR1, FGFR1, FOXA1, GATA3, MAP3K1, MTOR, MYC, PALB2, PDGFRA, PGR, PIK3CA, PTEN, RB1, TBX3, TP53

Column: mmc2.docx-5-GENE
Caption: Multimedia component 2
Genes (18): ATM, BRCA1, BRCA2, CDH1, CDKN2A, ERBB2, FGFR1, FOXA1, GATA3, MAP3K1, MYC, PALB2, PDGFRA, PIK3CA, PTEN, RB1, TBX3, TP53

Column: mmc2.docx-6-Gene
Caption: Multimedia component 2
Genes (81): ABCA5, ACAP3, AGAP5, AGAP6, AMY2A, ANKRD10, ARMCX4, ARSB, ARSI, ATP5MC2, AZI2, BBS9, BIRC5, BLID, CACYBP, CD33, CLMP, COG5, CPA1, CPLANE1, CSGALNACT2, DEGS2, DIPK1B, DMAC1, EPC1, FHL3, GAS1, GATD3, GLTP, GOLGA6C, GOLGA6L10, GPRC5A, GRAMD1A, HJURP, INTS15, KRTAP21-2, LRBA, METTL17, MRC1, MRPL57, NBPF10, NBPF9, NENF, NLGN2, NPHP3, NPPA, NRSN2, OR10H5, OR1I1, OR4D5, PEDS1, PNKD, RAB40C, RABGAP1, RALGDS, RNF214, ROBO1, S100A1, SIRAL2, SLC19A1, SLC27A3, SLC39A11, SLC4A7, SMTN, SPTBN2, TAAR5, THEMIS2, TK1, TMEM14A, TNFRSF25, TSPY3, UNG, WDR77, ZBTB21, ZMIZ1, ZNF141, ZNF276, ZNF354B, ZNF543, ZNF608, ZNF808
